Paper: PMC5601642
Gene lists read by software from the paper's tables and supplementary files (Rummagene). Names were converted to human gene symbols, whatever the organism studied; row order is not kept.

Column: oncotarget-08-58172.nxml--Up_regulated
Caption: Based on the starBase, a total of **3**  The genes that regulated by at least 3 miRNAs in miRNA-gene regulation network and have at least 3 direct neighbors in PPI networkITSN1TCF4EPHA4VCANSIK3IFFO2SAMD4AKMM6BCOL4A1
Genes (10): PPP4R4 KRT5 SCGB1D2 ATP1A2 ARHGAP36 THSD7B KRT14 KRT16 MUCL1 TFPI2

Column: oncotarget-08-58172.nxml--Unnamed_3
Genes (10): FAR2 COL1A2 CLEC7A TOP2A CLEC2B PPP4R3A ANGPT2 MLLT10 COL11A1 TCF4

Column: oncotarget-08-58172.nxml--Gene_Symbol
Genes (8): SIK3 TCF4 SAMD4A ITSN1 EPHA4 COL4A1 IFFO2 VCAN
